Paper: PMC13700534
Source: Rummagene, which extracts columns of genes from supplementary tables. Genes are given as human symbols even where the study used another organism, and not in the table's order.

Column: 12943_2026_2755_MOESM8_ESM.csv--Gene_ID
Genes (116): STIP1 PPP1CB IQGAP1 MYH9 IMMT AHNAK MYL6B XPO5 SPTAN1 GANAB FARSB MIF CORO1C EIF4G1 TMEM63A APOA2 CFL1 PIP4K2C MSN HSPA1B PPL HSPA5 NCOR2 HSPA8 LMNA PPP1R14A PRDX1 DCN PRKCSH PCYT1A HSPA2 ST13 TSN DLD TPM1 CLTB RPL6 DCPS CTTN CLTA TMEM43 PDLIM3 PLS3 ALDH3A1 TPPP3 HSPA4L S100A11 ACTB DES RPS12 ANXA2 CDYL HADHA AHNAK2 FTH1 TPM4 HBB SFN HNRNPR PRDX6 CLC PPP2R1A HNRNPM HSP90AB1 TAGLN ILK RPS20 S100A10 FABP5 NANS MXRA7 FTL MYH11 H2AJ ZYX CALD1 WDR1 ARL3 CUL3 TPM3 BAG2 CSTB PGAM1 EEF1B2 TF ALDOC CRIP2 ANXA6 GAPDH SUMO3 RPL7A MDH1 KRT1 RAP1B LMNB2 VCL ANXA4 AIF1L CAV1 YWHAB MYH3 CNN1 H2BC12 DDX17 ANXA3 PFKP MYLK LPP YWHAQ CSRP1 HCLS1 ANXA1 FLNA XRCC5 VIM PDIA3
